Paper: PMC11987782
Source: Rummagene, which extracts columns of genes from supplementary tables. Genes are given as human symbols even where the study used another organism, and not in the table's order.

Column: PD-45-500-s001.docx-0-Plate
Genes (7): EXOSC1, EXOSC10, EXOSC2, EXOSC6, EXOSC8, EXOSC9, MRPL28
